Paper: PMC10970313
Source: Rummagene, which extracts columns of genes from supplementary tables. Genes are given as human symbols even where the study used another organism, and not in the table's order.

Column: ijms-25-03388.nxml-Table_1-Gene_Name
Genes (5): COL1A1, GAPDH, TNFRSF11B, DCN, SPP1
